Paper: PMC12000480
Source: Rummagene, which extracts columns of genes from supplementary tables. Genes are given as human symbols even where the study used another organism, and not in the table's order.

Column: 41598_2025_96267_MOESM1_ESM.docx-0-mRNA
Genes (13): CTSB, CTSL, CTTN, FAP, GAPDH, HPN, IL6, MMP14, MMP2, ST14, TMPRSS2, TMPRSS3, TMPRSS4
